Paper: PMC13676287
Gene lists read by software from the paper's tables and supplementary files (Rummagene). Names were converted to human gene symbols, whatever the organism studied; row order is not kept.

Column: v1.xml-Table_1-Target
Genes (6): STAT3 NOX4 NNMT PDE5A CXCR4 ROCK1

Column: v1.xml-Table_4-Biomarker
Genes (8): NOX4 NNMT IL6 PDPN FAP PDE5A AQP4 SYK
